Gene lists read by software from the paper's tables and supplementary files (Rummagene). Names were converted to human gene symbols, whatever the organism studied; row order is not kept.

Genes (31): DENND2D, KRT19, THPO, REEP6, IL20RA, EVI2B, SPDEF, SLC44A4, RPH3AL, SRI, ANXA9, DNAH5, ATP8B1, ECM1, MUC1, IL20, SRARP, KIF12, STC2, PIP, TFF1, PDPK1, ATP10A, BNIPL, PREX1, SLC2A10, AKR7A3, BSCL2, KCNJ11, MYOZ3, CCND1
Column: emmm0003-0726-SD17.xls-Feuil1-Unnamed_21
Caption: and a ‘validation set’ of 125 samples (8 normal and 117 IDCs; Fig 1A; **Tables SI, SII and SXV**)

Genes (53): TCL1A, CXCR2, TIGD2, GYPC, GPM6B, CLIP4, LEFTY2, LGALS3BP, RBP1, CKMT2, KLHL21, LCK, CARD9, FBXL22, ENPP2, FOLR1, CHI3L1, ETS1, SPMIP8, CHST3, CSTA, SULT1C2, NDRG2, ZNF532, NCALD, PXDC1, SLC43A3, ACTA2, TANK, FGF2, EXTL1, MAT1A, LIMS3, MRPS21, CRYAB, DDR2, GJB5, TNFRSF1B, ZNF677, H1-1, CCDC8, APCDD1, ZNF662, SCRG1, TNFSF13B, ACVR1, FSTL1, SOX10, SLC4A11, ZNF540, GBP1, TRDMT1, HOXA4
Column: emmm0003-0726-SD17.xls-Feuil1-Unnamed_23
Caption: and a ‘validation set’ of 125 samples (8 normal and 117 IDCs; Fig 1A; **Tables SI, SII and SXV**)

Genes (263): STUB1, MGMT, LRBA, MCCC2, IER3, SIDT1, BEX1, ABCD3, GALNT7, KIAA0040, GSTZ1, DUSP5, CAMLG, MRPS27, RIC8B, EMP2, PEX12, SPR, ANXA9, ACOX2, WDR25, KIF16B, DHRS2, ABAT, SYT13, TBX3, GALNT6, ASTN2, ETNK2, SLC16A6, AGR2, RSAD1, SURF1, DHCR24, MAN2B2, NAT1, UEVLD, ACOX3, REEP5, APBB2, HEXIM1, ADIPOR2, E4F1, PDZK1, TESMIN, CHAD, ELOVL2, EVL, ERBB4, RAB26, ZNF20, SORD, TNNT1, NR2E3, LRIG1, ZNF263, DNAAF1, PEX7, COQ6, ZNF281, QDPR, TBC1D9, TPD52, SLC9A1, MRPS30, CNNM4, CITED1, TMEM80, CLBA1, ZNF217, WFDC2, ASAH1, TEX264, TPSG1, AGTR1, DIO1, ZMYND10, IRS1, ZNF446, TJP3, ROGDI, HEBP1, MPG, AAR2, BMERB1, KCNJ3, ALCAM, MIPEP, OVGP1, CIAO3, PIGQ, TCEAL4, IARS2, ING2, SCUBE2, PLS1, CAMK2N1, FOXA1, MSX2, ATP9A, PLAT, CREBL2, TTC12, OCEL1, ZNF552, CDK5RAP3, C14orf93, MISP, HSPA2, NUBP1, IFT38, CDK20, C1orf21, SLC38A1, EEF1A2, ELOVL5, GP2, HSPB1, IL6ST, GOLGA1, RNF43, HHAT, EGLN2, CPB1, SREBF1, GSTM3, FAM234B, GPRC5A, ABHD14A, UNG, PAXIP1, CIB1, NEDD4L, CYB5R1, NDUFAF1, RAPGEF6, CFAP298, UQCC1, TOB1, COASY, CFB, RAB11FIP1, PTPRT, SERPINB6, COA3, SERPINA5, CBFA2T3, ECI1, INPP5J, PIGV, CERS4, ABCC8, SYNJ2BP, FDXR, GPD1L, TFF3, BCAS1, ZNF239, SEC14L2, MKS1, ABCA3, CIRBP, PTPN13, CACFD1, CLGN, MREG, SERPINA3, IFT70A, PIGT, C3orf52, LRP2, EPS15L1, MST1, CA12, NEK4, SSBP2, CD2BP2, FBP1, FAM114A2, GDF15, ZMYND8, AFTPH, DNALI1, EXD2, AREG, SCCPDH, ESR1, PRR13, TUFT1, GRIA2, BCOR, GLRB, DNAJC1, SLC27A2, GFRA1, BBS1, CTNND2, NOS1AP, PGR, OVOL2, APBB3, MYB, PVALB, LDLRAD4, C3orf18, TFF1, MYLIP, COX6C, PRR15L, GATA3, ZNF226, SOX12, TOM1L1, AMIGO2, F7, MINDY1, SLC22A4, EEIG1, PDCD4, AKR7A3, RLN2, APH1B, GPR162, SPOP, CFAP45, KIF13B, CTSF, SLC67A1, EGR3, XBP1, HEMK2, HDAC11, CACNG1, DNAJC12, IRX5, HSD17B4, FAM13B, PNPO, DCXR, SSH3, RBKS, DZANK1, SNRNP25, NME5, UBXN8, POLR2L, FUT8, CYP2B6, MRTFB, NHERF1, ABLIM3, NDE1, IFT88, TMEM9B, KIAA0753, REPS2, GLS2, PLA2G10, NDUFAF3, RPH3AL, GLI3, RAMP1, PRSS23
Column: emmm0003-0726-SD7.xls-ESR1_Positive_module-SYMBOL
Caption: and a ‘validation set’ of 125 samples (8 normal and 117 IDCs; Fig 1A; **Tables SI, SII and SXV**)

Genes (191): NMU, UQCRH, PLA2G4A, CLIP4, MAPRE2, KLK5, UBE2E3, OGFRL1, SFT2D2, CD24, TSPO, IL12RB2, CCT4, SLC15A1, KRT23, SLC5A6, PRKAA1, CXCL8, DYNC1LI2, PROM1, TCF7L1, ADAMTS3, CXCL2, S100A6, RYR1, BMAL2, NUCLEOLIN, CX3CL1, KCNK5, RELB, SRD5A1, KLK8, SEPHS1, VGLL1, KRT16, STAC, ADAMTS1, FGFBP1, SLC6A14, MFHAS1, TP53BP2, CHI3L1, CD8B, PLAAT1, NMB, KLHL7, BCL11A, DKK1, UCK2, GABRP, PRKX, VLDLR, FZD7, IDH2, TRIM2, S100A1, ADGRG6, UGT8, RPP25, SCPEP1, GRAMD2B, BIN1, CXCL1, CEBPG, MIA, TTYH1, RCAN1, KHDRBS3, GALNS, FOLR1, CALML5, CAPN6, FAM107A, HACD1, SERPINB5, B3GNT3, ACTR3B, MALL, PTX3, SLC13A3, UCHL1, MPHOSPH6, MMP12, ADORA2B, GNAI1, WASF3, ODC1, GPM6B, PLOD3, CXADR, CHST2, PGBD5, GFOD1, GALNT3, SOX11, TFRC, RBMS1, RPS6KA4, NCALD, SRM, TRIM29, ABCF1, CSTA, IGF2BP2, LMO4, TCN2, INAVA, LDHB, FAM171A1, DCPS, CBS, SLC9A6, SYNM, GATA6, C21orf91, KCNMB1, FABP7, LAD1, MARK1, EPHX3, CRYAB, PKP1, SACS, KLF5, MATN4, CREB3L2, CLIC3, COL9A3, BACE2, HYOU1, STEAP3, NOTCH1, SIX3, GUCY1A1, SATB1, HDAC2, S100A9, MACROH2A2, DSC2, HIVEP2, ABTB2, CCNJ, MICALL1, RND3, CHI3L2, USB1, IL7, IRX4, SERPINB8, CSTB, BTG3, PTPRZ1, TUT4, PTGFR, MARCO, NFIL3, KRT86, TRMT11, CCL20, TM4SF1, ART3, CRABP1, THOC5, GPR37, FABP5, MDFI, MSN, RBM38, ID4, ZIC1, TNFRSF11A, LY6D, SOX10, FOXC1, SOD2, IMPA2, FZD9, KRT17, PHGDH, DDC, CP, JOSD1, PCDH8, HSD17B2, YBX3, DEFB1, CYP39A1, HIVEP1, ICAM1, ADGRL2, PRAME
Column: emmm0003-0726-SD7.xls-ESR1_Negative_module-SYMBOL
Caption: and a ‘validation set’ of 125 samples (8 normal and 117 IDCs; Fig 1A; **Tables SI, SII and SXV**)

Genes (704): TRHDE, MPO, MAS1, PREX2, EFEMP2, REG3G, STAC, SLC6A3, ANGPTL5, PRDM12, NDST4, COL4A1, GATAD2B, NMBR, GHDC, APC, CMTM5, GOT2, CRH, ZNF134, FSTL1, PHOX2A, CCL18, FLT4, CXCL2, PDGFRB, LRRC3, LYN, PSD, SSUH2, PRG3, PDX1, LHX5, AQP3, HCRTR2, CDX2, PHYHIPL, CR1, RUNDC3A, FAM222A, POPDC2, ANGPTL2, ACOT11, CYP7B1, EML1, FOXE3, FAM107B, LTC4S, PCDHAC1, CNTN4, STX1B, DKK3, CPA1, DAB1, GRIA4, ZNF385D, ZNF667, PODN, QRFPR, BTG4, BMPER, TNFRSF10D, SPACA3, NEBL, HOXA5, FRZB, DES, EGFR, LUZP4, NR2E1, RDH5, ACOX2, KCNAB2, KCNA4, FBN2, LEP, CYRIA, KRT6A, SCG5, SLC19A1, TECTA, LAMA2, MBTD1, HDC, FAM135B, DNASE1L2, SLC9A3, C1S, TMC6, KL, C14orf39, WNT2, SLC39A7, HSPBP1, AKR1B1, CFAP107, HBQ1, BCAN, VSTM4, BPI, LGALSL, PRKCB, GAS7, ANKDD1A, RUSC2, KCNQ1, WT1, S100A9, CUL7, FZD2, GPR75, SLC18A3, RRM2, GHSR, WNT16, ACTL6B, HOXD9, ATP5MC2, FLRT2, EOMES, DNAJC5B, DPYSL4, GPLD1, LEFTY2, HLA-DPA1, TNFRSF10A, CHODL, BDNF, MTNR1A, TCF15, UGT3A1, MEST, ZNF662, JPH4, POU3F1, JPH3, YPEL4, RSPH9, TNFRSF18, SLITRK1, PLEKHA4, CLDN6, TBXT, TNFRSF8, LRRN3, ZNF660, RAB37, GLP1R, SLC18A2, TCN1, ZFP41, INA, GDAP1L1, NPBWR1, SPAG6, GJD2, CSMD3, SIM1, RAX, DAPK1, CALCA, CHST2, CAMK2A, PAK5, GRM7, ALX4, GRB10, RNASE3, NSG1, FBXO2, PAQR9, BRD4, H3C4, HOXD12, ZNF577, VGLL2, OLIG3, NID2, CSRNP1, DEFB103A, IHH, GPR15, PDXK, NKX6-2, EPHA1, GREM1, FBXO6, NME5, OPRM1, OR1G1, DAPP1, CXCL1, MMRN1, CDH9, BDKRB1, CD86, BCHE, PHYHD1, TOX2, CBLN4, TCERG1L, CDKN2A, IL11RA, PLCD1, NPPB, ACKR1, ACOT12, EMILIN3, GSTA3, TAGLN, LYPD5, FEZF2, NETO1, HOXC8, APCDD1, GAL3ST3, CD200, PTGDR, TLCD3A, NEFH, IGF1, BICRAL, EIF5A2, LIMS3, LACTB, THRB, GPR25, AIM2, KISS1, CCK, LILRA1, P2RY10, RTEL1, KCNA3, SYN2, GRIN2A, LRP5, C22orf31, LTV1, HAVCR2, SLC13A5, TUBB6, AMBP, OTOP1, BNC1, SPMIP8, PRAC1, TFF1, TCL1A, RETNLB, ECM2, PRAP1, CLTCL1, ADRB3, CCND2, MNX1, ANKRD45, MICU3, SOX17, POPDC1, MIA, AQP1, GRP, OR8B8, STK33, WNT10B, GBP6, CCDC63, CHRFAM7A, THBS4, SFRP1, GPR180, GRM6, MOV10L1, HHIP, PPP1CC, GPR150, TNF, UTF1, ETS1, UCK1, CTSA, FMO2, CDKL2, SFRP2, KIF24, PDE4DIP, GLT1D1, MME, PTPN6, CRIP3, CRHR2, CLEC4C, SIX6, BARHL2, PRSS1, IZUMO2, RIMBP2, FOLR1, TRIM40, HLA-G, CD300E, UGT3A2, TICAM1, PLA2G3, NOX4, CUBN, HLA-E, CHGB, EPHA10, ENPP2, SLC22A16, CYTL1, GPR62, CTIF, SALL3, ZNF154, PAX4, OSR1, HECW1, ZNF583, IRF4, KCNC1, ZNF560, SOSTDC1, CYTIP, GREB1, KCNJ8, AHSP, PCDH8, TWIST1, CCDC178, TM4SF4, IL10RA, ZNF471, RUNX1, SPP2, HAND2, NRSN1, PITPNM2, CDO1, SERPING1, CACNA1G, SYCP1, RAB22A, DCT, SERPINF2, SLC2A14, CTSG, BICDL1, ETNK2, PTPRO, TNNI3, ZDHHC3, MYOD1, DYDC1, FSHB, GJB2, TTC23, TCN2, ZNF677, ALPL, GDF5, ABLIM1, CLEC10A, LAMA1, CLDN15, KLHL21, CRTAM, ZNF540, NEUROD1, S100P, RGPD5, ACADL, RFX4, VSX1, SETBP1, CSDC2, SCTR, TSPAN2, KRT4, ZNF135, HOXA11, XAF1, PTF1A, GPR83, PRLHR, CDH5, IL18, ABCA8, PTPRN2, ZNF22, POU4F1, ALDH1A2, GPD2, NEUROD2, HSPG2, GNAS, MYT1, PDLIM4, PHACTR3, GYPC, FAIM2, DLK1, CDH8, TRIM29, RGN, DNASE1L3, CHRNA6, HSPA12B, GSTM2, KCNAB3, CLDN19, KCNA2, TTR, DLX5, TBX2, GRIA3, FOXE1, SOX14, PLAT, KCNK17, CACNA1A, APOBEC3C, CARD11, SLC2A10, SCN2B, P2RY6, WRAP73, PDE1C, COL11A1, SMAP1, CRISP2, CHRNA4, GATA4, GSC2, CLDN11, NEUROG3, IRAG1, P2RX5, FOXG1, HOXD10, PALM2AKAP2, ST8SIA5, KCNJ2, RUNX3, ZNF80, ME3, KRT16, DEFB118, MAPK4, SST, H4C6, IL1A, SOX10, ZNF502, RXFP3, HAPLN4, EVI2B, CPNE6, ASCL2, EXTL1, RASGRP3, ELN, CYGB, ATP8A2, KCNH8, CHST3, SLIT2, NNMT, SDR16C5, SACK1A, SYT5, C6, WFDC13, ENPEP, FUT5, PCDHGB4, PSKH2, SYT6, PENK, CNR2, CD248, SERPINB12, CRISPLD1, FAM193A, HNF1B, PTPRN, EFS, TNFRSF17, CYP24A1, SLC6A13, ISLR, DCC, CENPQ, RGS7, SPON1, KCNS2, SNCA, DENND2D, DLG5, GALR2, FBXW10, PDCD1, PRKAR1B, EMILIN1, ALOX15B, SCG3, HTR1B, ARHGEF25, TRPV6, HOXA4, OTP, POU3F2, DOK5, RCSD1, HLA-A, CHL1, GIPC2, LMX1A, COX7A1, RASSF5, ARHGAP15, CBR1, FZD10, SOX8, PKD2, BARHL1, CCDC181, CCT8L2, SCRG1, KCNH7, SLC25A18, NPAS4, PDPN, FOXQ1, TRH, CCNA1, CYYR1, FLI1, GUCY2D, CD38, FBXO44, HBA1, PAQR6, RARRES2, FAP, GALR1, CLEC4G, STAR, GABRB2, C22orf23, KCNJ6, FGF2, SLC15A2, SLC22A3, PTGS2, HPSE2, VWC2, OR12D3, HOXD8, FEZ1, PRSS55, KCNE3, CPXM1, TMEM35A, GRID2, GRIA1, TNFRSF1B, MERTK, EVX1, RYR2, NMNAT2, AEBP1, NDRG2, PPP2R3A, KCND3, TF, AJAP1, SLC35G2, LAMP5, CATSPERT, PCDHGA12, SFT2D3, CALD1, TLX3, SATB1, NCALD, ST6GALNAC3, RELN, CNRIP1, MACROH2A1, NKX6-1, EPPIN, LHCGR, RAB11FIP4, FBXL22, NLRP10, FCER1A, TNFRSF4, ADORA2A, ADD2, HBA2, CCDC80, KCNA1, KCNJ13, C1orf52, TRIM74, ZPBP, NALCN, ATXN10, ZKSCAN7, GCNT4, CD40, ALKAL1, FBXO39, HS3ST2, GCM2, GPC2, LIN28A, S100A3, ATP4A, ZNF132, SSTR1, UCN, GNG4, SLC22A11, PCDHB5, CD33, KMO, NPY, C3, SPARCL1, PRX, CD8A, SCNN1B, VTCN1, FKBP1B, GSX1, GABRB1, LCP1, SRC, RFTN2, PITX1, DDR2, PRDM14, CRMP1, RANBP1, BHMT, CARTPT, KCNA6, NEFM, ZNF177, HHATL, ABCA3, FCGRT, JAM3, BMP2, CALY, POU4F2, ITGA4, LMOD1, F2RL2, TMEM130, VCAN, ALDH1A3, CKMT2, HSPA2, DNM3, PCDHB15, ISL1, ADAP2, GSDME, TMPRSS6, EVI2A, HOXB8, CSMD2, CXCL17, GJA4, ABO, ANXA13, POU4F3, SLITRK3, SLC8A2, CUEDC1, RIPK3, DEFA1, FSD1, ALOX15, SORCS3, CIMAP2, FFAR2, KYNU, RECK, CA4, PLD5, NBPF15, CCDC8, MSC, EBF1, HCN4, FOXA2, PGRMC1, RALBP1
Column: emmm0003-0726-SD15.xls-GR1_vs_N-SYMBOL
Caption: and a ‘validation set’ of 125 samples (8 normal and 117 IDCs; Fig 1A; **Tables SI, SII and SXV**)

Genes (519): CLDN15, CDH1, CRISP2, GCNT4, P2RY6, ABCC11, LCP1, MAMDC2, PKD2, KLHL1, LAPTM5, TBC1D10C, GGT5, IL36R, SELPLG, CCDC80, HTR2C, GCM2, ANKDD1A, ETNK2, CHN2, CD84, ARHGEF25, ABLIM1, MANEAL, DAPK2, PYGM, SFRP2, SLC6A13, PTPN22, FARP1, POPDC2, CMTM5, IL11RA, OSBPL7, ACP5, PHLDB1, MMP14, CXCR6, FBXO44, LCP2, NME5, PRX, SCARA3, SSTR4, LAMA4, SGCB, NCOR2, FAM13A, SORBS2, CSRNP1, DLK1, TOX2, TRAK1, C22orf31, ISLR, CIMAP2, PHKG1, SCG5, NPY, FERMT3, ELN, PHYHIP, P4HA2, SPARCL1, SLC19A1, PRRT1, CNOT12, PLXNB1, AMBP, GSTM2, RIMS3, OR2L13, ZNF48, LCK, IL17RE, LRRTM1, SERPING1, STAP1, ZNF177, TNFRSF10A, ULK2, PDPN, SLC2A14, CLDN19, RRM2, NEFM, GBP4, ATXN10, LMOD1, LEFTY2, FBXO17, NPR2, PCDH12, INCA1, CRIM1, AJAP1, ARHGAP15, TSLP, ATP8A2, PDLIM4, LIMS3, EFS, NES, GATAD2B, IL17RC, TNXB, ZNF385D, PITX1, HHIP, MTMR11, GPR75, IVL, WT1, EVI2A, LCTL, HSPBP1, POU3F1, FBXO6, IARS2, GOT2, PPP1CC, PARVG, ZKSCAN7, CASP4, CEBPE, SCRG1, KLB, RTEL1, SCN2B, EDN3, AIM2, SPAG6, MPHOSPH9, CDH5, PTGES, VTCN1, NCKAP1L, PRELP, BST2, CD86, PIERCE1, TMEM116, KCTD12, ZNF677, SSTR5, AK1, CDK5R1, ICAM3, FOLR1, PF4V1, NRIP2, TBATA, CD59, GUCY2D, RFFL, FBN3, TACR2, PTPN20, CARD10, CD37, NEBL, DCT, SOX10, ENPEP, TRIM29, CD79B, PTPRN, NNMT, IL10RA, NLRP12, SPATA20, GALR1, MYADM, GIPC1, LCN15, GHDC, ACTA2, HOXD12, CR1, HLF, DPYS, IL4I1, FOXG1, ZFHX3, GPR55, PPP2R3A, TP73, RFTN2, NAT2, S100A3, FAM174C, MERTK, ACOX2, FBXO25, LYPD3, L3MBTL4, PTF1A, CD48, ASPHD1, GNAS, BICRAL, RANBP1, CSDC2, ARPP21, CST7, HOXD8, HOXA9, COL3A1, FEZ1, DLG5, RASSF5, EVL, HBEGF, FAM193A, ITGAL, RBM15B, KCNAB3, GPR25, SLC26A4, CLEC2D, ACAP1, FBXL22, GSTA3, AHSP, PCED1B, KLHL21, SETBP1, WNT16, TRAF1, KCNA3, FMO2, GALNT17, TAGLN, ITGBL1, EMILIN1, ZNF22, GATA4, PLEKHA4, GJB6, TNFRSF18, LRRFIP1, SURF4, BRD4, FAM3B, ZNF662, SOX17, KCNA6, HCLS1, OR8B8, DNASE1L3, SLMAP, CARTPT, SLC4A11, SERPINF2, TNP1, ZNF540, LILRA1, BRDT, IL22RA1, SNX15, NDUFS2, SLC16A5, HPSE2, B3GALT2, CYB5R3, CA3, PRDM14, EVI2B, FOXE1, BDKRB1, MYO3A, CUL7, RDH5, KYNU, CTNNAL1, FGFR1, KRT5, GNG4, UBE3B, MMRN1, ENPP2, TRIM15, WFDC13, P2RY10, DDR2, ZNF280B, RUNX3, HAND2, SLC16A4, TMPRSS9, FAP, CNR2, METTL27, PSPN, TCF15, MCF2, ECM2, GNMT, LACTB, PEX11G, CCDC8, GABARAP, NCF2, TRIM40, CD101, GABRD, CTSK, FSTL1, TRAF3IP3, PRKCB, GAS2L1, TIPE2, SMAP1, MMP19, APCDD1, CCR6, NPTX2, DOK2, SST, ANGPTL2, SCNM1, DYDC1, FCGRT, GDF5, PCOLCE, PAK5, CTSA, LTC4S, CLEC1A, CHODL, WNT10B, SNRPN, PHOX2A, AFF3, TRIM74, RUNX1, PRLHR, CPA1, TMEM171, PENK, FGF11, CHST3, NLRP10, ZDHHC3, NCALD, NR2E1, IL2RB, PHYHD1, LRFN3, IZUMO2, COX7A1, HDC, PLSCR4, FAM107A, SLC2A13, DENND2D, CCR8, CYTIP, FNDC7, BICDL1, RABGEF1, PLAT, SLC25A34, C1orf52, RYR2, H1-1, CARD11, GRM6, NDST4, AQP3, PARP6, EFEMP2, CPNE6, PLA2G3, ADD3, VNN1, CD33, HPD, TNFRSF10D, CX3CL1, CYP4F11, KCNK17, CTIF, CD248, MSC, PITPNM2, RHOJ, FAHD2A, TREML1, MRGPRX2, BRAF, ADORA2A, IL2RA, TGFB3, PHLDA1, LGALS12, TMPRSS6, KCNAB2, ALDH1A3, ASPA, DAB1, VXN, IL18BP, C3, LDHAL6A, TRH, CAP2, TFAP2E, C22orf23, NFAT5, DAPK1, NKX6-2, LGALSL, CYRIA, TREM2, CHRNA6, CD9, DNAI1, CBLC, IRAG1, ZNF660, LAMA2, RCVRN, LRRN3, CD160, TICAM1, INSL4, SLC44A2, DHX38, FAM78A, CLEC10A, AKR1C4, TNK1, CATSPERT, HEXIM1, UGT3A2, CCDC181, C16orf54, SLC39A7, MYO1F, TMEM204, GIMAP1, GPR183, ANGPTL5, FBXO2, SSTR3, COL6A3, IFITM3, TNNC1, HSPG2, CSTA, EVX1, IHH, ITGA8, SLC39A2, CTNND1, GSTP1, DSC1, SLC8A2, CUEDC1, RUSC2, MISP, GPR171, PER3, CLTB, POU2F2, BIN2, TMC8, EXTL1, HLA-DPA1, KRT6A, PAQR6, SLC15A2, FBXO39, CARD8, COL5A2, BTBD6, MNX1, SERPINB12, NDRG2, KCNQ1, DOCK8, LTB4R, CALD1, INPP5J, ALOX15B, GREB1, RSPH9, TNFSF8, PSMB8, MYL5, ACOT11, WRN, ZSCAN1, TSPAN16, LEP, PODXL2, EPHA5, CFAP45, CSNK1E, PTPRO, NETO1, CKMT2, SNX33, PTPRCAP, SP140, UCK1, TBC1D1, SLC38A4, TNFRSF4, CYBC1, VNN2, HOXA5, KMO, FSD1, CD6, RHOT2, FBXW10
Column: emmm0003-0726-SD15.xls-GR2_vs_N-SYMBOL
Caption: and a ‘validation set’ of 125 samples (8 normal and 117 IDCs; Fig 1A; **Tables SI, SII and SXV**)

Genes (229): SLC2A14, CLEC7A, ACP5, SLC5A1, TBATA, PTPN6, A2M, NLRP12, ALDH1A3, ZNF583, AQP12A, DNASE1L3, PER3, SHANK1, KCNAB2, SYK, PHYHD1, TAS2R1, TNS1, CST1, NMUR2, RGL3, COL11A1, ANK1, P2RX1, CIMIP1, B3GALT2, FEZ1, KSR1, CIITA, PENK, ENPEP, DISP1, ZNF154, PKD2, RFFL, IL12RB2, TLR1, LY75, PMEPA1, KCNAB3, SPAG6, SERPING1, FUT2, CACNA1G, P2RX5, CD69, PCDHB5, UNC5CL, FCN1, EMILIN1, DIRAS3, TMEM204, CCL5, SERPINF2, INSL4, CHRNA6, FGF22, CEBPG, EPHA1, PHLDB1, LRRN3, SP140, P2RY10, CST4, TMC6, AQP6, TFF3, FGF23, COX7A1, WRN, CD72, BLK, PITX1, TLCD3B, POU2F2, FAM193A, FFAR3, FBXW10, TCN2, CLDN19, CD28, CCDC8, TNFSF8, CRYBB1, HCAR2, DDR2, WT1, PDXK, VAMP8, EOMES, TNF, SEC14L4, ISL2, DMP1, ETS2, BCL2, CCL3L1, CDH9, CST7, NLRP8, ITGBL1, NMNAT3, TAMALIN, UHRF1, DEFA1, A2ML1, INS, FGFR1, LAIR1, SEMA3B, NEBL, CATSPERT, GREB1, RRM2, TICAM1, RGS14, H3C6, RUNX1, GBP4, PYGM, FCN2, TAAR5, TMEM129, HOXD12, HTR1B, TMEM116, CYTIP, PCDHB15, C1QTNF6, IL21R, FCGRT, FFAR2, CLTB, SYNGR2, SERPINB13, LPCAT2, CST2, PLEKHA4, CXADR, HSPA2, GATA4, LAT2, CUEDC1, TRIM15, TLR9, POPDC2, RUFY3, PTPN22, HLA-DOB, CD300LB, IL11RA, CLDN15, MC4R, SNX33, THRB, HOXB6, AKR1C4, HTR2A, FBXO6, LEFTY2, SCARA5, GRIK4, FOSL1, GPR132, GPR75, OPCML, SLC41A2, TNFRSF18, PSMB8, FGF6, WNT10B, CD300E, LDHAL6A, ANXA13, CEBPE, SLC17A8, SLAMF7, BHMT, SIRPB1, EVI2A, S100A5, HTR3D, KRT86, FXYD7, VTCN1, LILRA1, GAL, CD33, DAPP1, MGST2, RSPH9, TEAD1, ADGRE3, ACOX2, CMTM5, RAD23A, PSPN, KCTD4, CCL18, CORO6, CHST3, SLC22A11, TNFRSF10A, VHL, RFTN2, H2BC17, CTSK, ZNF572, CROT, MAP1A, NAGS, RIN2, TAGAP, TACR2, HAVCR2, ADA, GRAP, TCERG1L, PARVG, PCOLCE, TMEM71, SETBP1, IL18, LZTS1, TMEM92, SELPLG, GPR62, HTATIP2
Column: emmm0003-0726-SD15.xls-GR3_vs_N-SYMBOL
Caption: and a ‘validation set’ of 125 samples (8 normal and 117 IDCs; Fig 1A; **Tables SI, SII and SXV**)

Genes (1046): EREG, MACF1, P4HA3, VXN, ITGB6, PLTP, POU4F1, TNFAIP8, SAGE1, TSC1, H2AC14, JRKL, IL20, BUB3, DCC, FOXE1, SLC6A12, CD200, CXCL2, GHDC, RFTN2, HPD, LHX1, TSLP, DEFB132, NONO, WNT2, PLAAT5, PCDH8, HENMT1, AHR, RAG2, CYSLTR1, GPR150, NDUFAF3, POPDC1, MADCAM1, NEUROD1, CCNA1, BNIP3, SIRPA, GPR143, HTRA3, RASL10A, ADCY8, TNFRSF18, IFNGR2, RAB11FIP4, SLC10A4, MAB21L1, GPLD1, CACNG1, CYP24A1, IKZF1, RYR1, H2BC3, GPR75, SCN4B, MOCS1, PDPN, HOXA9, MT1G, MCAM, SLAMF8, COL11A2, HJV, WDR44, RARRES2, SOX17, CXCR2, MAPK4, AKT3, ZNF485, CYP4B1, IL20RA, ZNF541, MSC, TAAR6, L2HGDH, ACKR1, FSHB, IL5RA, CCT8L2, FCER1A, PHLDA2, CD99L2, SEMA4A, TTC22, FOXE3, FOLR1, ASB12, CNTNAP2, CRX, EXTL1, TAAR1, NPTX2, SPATS1, UCHL1, TCL1A, SYCP1, EPB41L1, SLITRK1, CD8A, ANKRD45, TNFAIP2, GPR180, TUBB6, KRT6C, NOX3, PPEF1, FUT5, PROK2, KCNJ12, ADCY4, SOSTDC1, PRKG2, ST6GALNAC3, ATP2B2, FBXL22, ENPP2, CSF1R, SPANXD, RASSF6, TRIM74, HIF3A, MYL9, NKAP, DEFA5, GP1BA, HOXA11, PDE4C, MMP10, C1orf116, FAM163A, TNNT3, RCN3, SLC18A3, ADORA2A, PAK2, DPP6, ZNF75D, ALOX12, PYHIN1, CHST2, AMN, HBQ1, KRT1, ARMCX2, SOX11, MGAT1, PRDM14, MCF2, MOSPD1, AIM2, SLC26A5, GUCY2D, NRN1, CFTR, CELSR3, LDHAL6A, SCGB2A2, CR1, IFFO1, VOPP1, CLDN6, IYD, TLX3, CTNNAL1, FGF19, SRARP, SNRPN, F2RL3, CDX2, TRPM8, PDGFRB, NETO1, POU4F2, RAP2C, SLC12A4, PSKH2, CXCL12, NT5C1A, RFLNA, CD1E, ECM2, HDC, HOXD9, FXYD3, TCEAL8, COL5A2, TCF4, CLDN11, NFAM1, CYP3A43, MYH8, PTPRE, ASCL2, ZNF285, EIF5A2, ABCG1, RBP1, DEFB118, SHC3, MCF2L, DDR2, GATA2, SNCA, ZP4, RARRES1, STAC2, LGALS2, KLHL1, STAR, GLIS3, NKX6-2, CD1C, SPANXA1, AGPAT2, KCNC1, TSHZ3, HSD17B2, KIFC3, DGKI, GALR1, TNFSF11, ALDOB, KCNV1, MT3, SALL3, PAX9, PLXDC1, CHST4, AJAP1, PDE4DIP, INA, CSMD1, SHANK2, ZNF132, ASTN2, NKX2-2, PRSS2, P2RY10, RUNX3, SLC49A3, MEGF10, BICDL1, OR6A2, PROM2, SP8, GPR137, COASY, ALDH5A1, SIX6, PLA2G3, F2R, RRAD, PLAC1, CD40LG, STON2, XAF1, IL32, GGT5, NEBL, GCM2, DIO3, ACOT11, OR5I1, REG1A, CLDN15, C1orf87, ABCA8, LIMS2, SFRP2, GPR25, ZDHHC16, ST6GAL2, LARP1, PLA2G4E, SRRT, KCNAB3, FOXG1, BCAS1, ATP8A2, ZNF22, NOXA1, A1CF, SCTR, TAGLN3, DMRT2, DENND2D, RAB37, DLK1, SPARCL1, LTC4S, GLP1R, DRC2, PREX1, PDCD1LG2, RCSD1, LRIT1, H2AC15, NUP58, ICAM4, BRS3, CD96, GNL3L, ANGPTL4, LIN28A, MUC5B, GRIN1, SST, SLC15A3, RGPD5, IGFBP7, KCNA3, FOXD3, GFI1, PFDN2, SLC22A16, PITPNM2, HOXB8, ADIPOQ, REPIN1, CRTAM, GSTP1, DEFB119, BCHE, EPO, BOLL, SH2D3C, POU3F3, NBPF15, SLC34A2, PTGDS, TICAM1, HCRTR2, CLEC4G, AQP7, MIA2, CD72, HEPH, WNT7A, BCL2, CCND1, APBA2, WT1, SIGLEC6, CALCR, PRG2, MFAP4, BANK1, NRIP2, ELF5, MAGEB18, OXT, TACR2, RBMX2, TNFRSF1B, CNTN2, KRT4, RNF43, PLD5, PRKAR1B, DES, CD34, C14orf39, TRIM65, ANGPTL2, GDF5, HAPLN4, BCORL1, NNMT, RAB25, REG3A, PAX4, CSTA, SEC14L3, IL11RA, GRB10, ASPA, CD1B, DIRAS3, NID2, SYN2, PRAP1, NODAL, SLC2A14, SMARCA1, PAX3, MUC17, EPHA5, PTGFR, SLC4A11, COL16A1, BDNF, NEFH, LIMD2, GCSAM, F7, UCN, FTHL17, LIME1, HDAC9, EMILIN1, SLC17A8, ADGRA2, PAQR6, FOXL1, ADAP1, IL13RA1, SYDE1, IRAK3, HOXA7, CLIP4, SMOC2, PLAU, GRID2, SCARF2, ABCA3, BPIFC, CA3, CNGA2, EGR2, PRLR, DRD4, NUMA1, MPPED1, ADAM12, COCH, NBL1, IGSF9, ACP3, TAMALIN, FBXW10, SMARCAL1, BDKRB1, SLC9A6, CHRNA4, ARHGEF25, FAM193A, DNAJC5B, OR2L13, SCN4A, STX1B, PRSS50, EPHA8, FCRL4, NLRP5, SLC35G2, TNNI3, NR3C1, CD300LG, SCUBE3, HSPA12B, KCNMB2, FGFR1, FABP1, STAB1, EPSTI1, KRT39, BMP10, ZMYM3, PTGER2, PPP1CC, GHSR, KCNE3, PAX7, SLC2A2, UCP1, FANCG, KRT16, RNF220, RASGRP3, CRHR2, EFEMP2, CATSPER1, HECW1, HTATIP2, OR12D2, SLC38A4, LYN, PCK1, RAB22A, GATAD2B, P2RY13, NUAK1, RB1, PTPRS, NRROS, TACR3, ACOT4, EVX1, ATP10A, CCDC177, NPY, TFF1, CEP15, CCDC178, PTPN7, PTPRN, FBN2, CYGB, PAQR9, SLC6A13, OTX2, HOXA13, SOX1, HYAL2, CXCL6, DNM3, NMUR1, CX3CR1, LRRN2, MAGEA10, TBX2, LY75, FUT2, H3C11, FAM43B, PATE1, PPP1R16B, PDLIM2, COX7A1, LY86, MYT1, RPH3AL, AIFM1, GRIN2C, SFRP1, CHI3L1, SCN2B, PRKCB, EMX1, FCRL3, TF, PKHD1, FCRL5, PLSCR4, JAM3, CAMK2A, SHROOM3, NEUROG1, CXCL3, EBF3, TP73, DDR1, H1-1, PKD2, PODN, PDCD1, EEF1A2, LEP, REG3G, VSX1, NEUROD2, MNX1, C1QTNF5, DNASE1L2, SIRAL2, FAM20A, STXBP6, PALM2AKAP2, RDH5, CACNG5, IL1A, AEBP1, RBBP8NL, SRPX, RASSF5, SPOCK2, BHMT2, RGN, DEFA1, CPNE8, KRT8, LILRB2, ACTL6B, FBXO39, C1orf35, CCDC120, MAGEL2, LRRC34, GAS7, SLC6A20, APC, CPT1B, DEFB106A, SPDEF, TCERG1L, SACK1A, FBN3, CFH, HNF1B, CKMT2, NUCB1, CLEC4C, ATP5MC2, FAM222A, TECTA, PSAT1, PAPPA2, EHF, CAVIN2, XBP1, NCAN, TAGLN, IL1B, KCNJ16, ETNK2, SLC5A7, CPNE6, HSPB8, MPI, KCNK17, TPO, FSD1, C1QA, LDB2, NCAM2, CMTM2, CDH5, MLPH, DYNLT5, NMBR, BHMT, MKX, EPHA1, SSUH2, BNC1, ITGA9, ACVRL1, PXDC1, PLA2G2A, FUT1, FZD2, C22orf15, ZNF449, FAM107B, GDPD5, TOB1, CCND2, ZFP41, OR5V1, TAL2, FCRL2, OR3A1, PPP1R9A, DLEC1, ZNF423, ARHGEF15, CPT1C, EYA4, HBA2, GPC2, XK, KCNJ1, HSPB6, CHRFAM7A, ODAD2, LAIR2, SLC25A18, ATP2B3, EMILIN3, HTR1B, IL22RA2, POU3F2, HTR7, SPP2, KCNG3, ALX4, GPM6B, BPI, IFT88, PLEKHB1, GPR83, KCNC4, CBLC, GRB7, AKR1B1, OR1A2, HOXA1, H4C13, CDKN2B, KDELR2, KRT19, TERT, TNFSF12, CHGB, PTPRN2, DSC3, TBX21, ALOX15, APCDD1, FSTL1, CMKLR1, CIMAP2, ACSL6, GDF7, CLCN4, OTOR, SLIT2, AIFM3, EFNA2, DYDC1, DEFB103A, ALDH3A1, CRP, GPR88, BTG4, TNFRSF8, EOMES, NLRP3, FGG, PRUNE2, CPXM1, SSX3, TTLL3, CLEC2A, MYOT, CDC42EP5, ARSB, CIDEA, RUFY3, ADRA2B, PRG3, GDAP1L1, ATP1A2, KIT, ACER1, RAB31, MYH4, GFUS, ALOX15B, AHSP, ACTA2, HAAO, SLC29A1, FOXP2, GRM5, CCL13, SSTR4, PDLIM4, PTPN6, SLC9A3, ESR1, CPVL, TRPM1, ISLR, ADRA2C, EPHX3, SLC16A10, SERPINB7, SPATA19, SYCP2, KCNH8, CDO1, CRYGD, CACNA1G, CXCL1, ACOT12, PKIA, ARL10, JPH4, RPGR, PENK, NNAT, WRAP73, MB, CYSLTR2, CCDC80, SRC, ADRB1, BARHL2, SLC25A14, CEBPG, SCNN1B, LAMA2, XAGE3, GNG4, DMBT1, CSAG2, RIMBP2, POU3F1, MAS1, MYLK, DPH1, G3BP1, ID4, ADAM33, ANXA13, SYNGR3, VSX2, TRIM49, CHN2, MCHR2, LRRC3, ITGB1BP1, PKDREJ, IZUMO2, KCNK13, CD248, DZIP1, ZNF232, VAMP8, GSTM2, MAL, SELENBP1, PHOX2A, TPM2, HSPA2, GJD4, CRYAB, PYCARD, RPL36A, SOX2, KRTAP26-1, SCG3, GBP6, CCDC181, GATA4, POPDC2, GCSAML, SCN7A, ZNF280B, TRIM17, C6, BCAN, LRRN3, TBX4, LRRFIP1, H2AC4, GLT8D2, MGST2, CIART, CHRDL2, ZHX3, FBN1, TMEM204, BPIFA1, NDRG2, RORC, UGT3A2, PLCD1, DNAH5, CHODL, B3GNT4, PGLYRP1, SLC44A4, PLEKHA4, LMOD1, ZNF154, IHH, GSDME, MAGEA2B, SYNGR2, TREML1, H4C6, GIPC2, TAS2R13, GALNT7, ZIC1, CRABP1, LRRC15, SERPINB5, CNTFR, WDR72, NPAS1, CACHD1, C1S, CSRNP1, ARMCX1, BPIFB2, ELK1, ZNF560, SYNC, HAND2, KRTAP11-1, APOBEC3C, ADRB3, PEAK3, HPX, TRAF1, TPM3, CDKN2A, ZSCAN12, TYR, FBXO6, GPR12, GAL3ST4, KL, EN2, COL7A1, SLC2A5, CPNE5, GNAS, SLC2A10, ST8SIA1, NT5E, VCAN, RASSF1, DAB2IP, POMC, ADCY1, LRRC7, MYOD1, COL6A2, ZNF540, TEAD1, FGF2, PAM, KCNS2, CNNM1, PHLDA1, AMOT, KCNJ2, TNFRSF10D, ESX1, FNDC7, GLIPR1, SLC6A7, C3, ABCC8, CLDN8, DDX49, PRPH, ASGR1, KCNB2, MACROH2A1, CORIN, CD38, ABLIM1, DKK3, H3C12, CNKSR1, MX2, SPAG6, H4C12, MAGEA12, VWC2, LEFTY2, FLT4, CCDC197, FOXL2, CD8B, ALPL, ENPEP, DPYSL4, MTNR1B, TIMM10B, MOV10L1, GABRA5, OR10J1, IL23A, H3C4, EDN2, VAX2, FOXB1, EBF1, B3GALT1, SLC37A1, ISL1, PRR15L, DCUN1D1, PGLYRP3, SLC39A12, GATA5, ZNF667, GREM1, TRDMT1, SCG5, CUBN, SLC16A3, EFEMP1, PLGLB2, TTC9B, FLI1, RANBP1, PHLDB1, IRS1, CYP2C19, CSH1, FFAR2, AQP5, HBA1, CFAP45, ALDH1L1, RECK, PHYHIPL, ADAMTSL5, THRB, SOAT2, GBGT1, GAL3ST3, H3C1, LIMS3, HOXD10, REG1B, STEAP1, LYPD5, PGM5, MOSPD2, GFRA3, CLDN19, SH3TC2, ELF3, KIF12, CXCL17, COL3A1, ARHGEF7, CYRIA, ZNF471, PCDHGB7, SCN3B, DAB1, SFN, UGT3A1, HMGCL, NPVF, PCDH12, TGIF2LY, FMO2, HHIPL1, SIM1, ST8SIA5, HRH1, GNMT, NOX4, SLC18A2, MNDA, XAGE5, MEST, MRC1, ETS1, CFAP107, CARTPT, SCRT2, TAL1, CDH13, RERG, SPATA22, P2RY6, WFDC13, AGR2, CALCB, ANKRD40CL, XDH
Column: emmm0003-0726-SD15.xls-GR4_vs_N-SYMBOL
Caption: and a ‘validation set’ of 125 samples (8 normal and 117 IDCs; Fig 1A; **Tables SI, SII and SXV**)

Paper: PMC3377115 (part 2 of 3)
